Paper: PMC1914355
Source: Rummagene, which extracts columns of genes from supplementary tables. Genes are given as human symbols even where the study used another organism, and not in the table's order.

Column: 1471-2164-8-193.nxml--Gene
Caption: low density lipoprotein-related protein 12 (LRP12), prostaglandin E receptor 3 (PER), suppression of tumorigenicity **7**  Comparison of microarray and real-time RT-PCR analysesPCCATXN3PERERO1FLT1CWF19PBP2PARVAG3PDStxbp4LRP12ACOST7SOCS7TNFAIP1
Genes (11): GAPDH, PER1, CRYGD, KLK15, PARVA, LRP12, ATXN3, ST7, FLT1, TNFAIP1, SOCS7
